Paper: PMC6365013
Gene lists read by software from the paper's tables and supplementary files (Rummagene). Names were converted to human gene symbols, whatever the organism studied; row order is not kept.

Column: v1.xml-Table_1-Driver_gene
Genes (20): ARID1A ATM BRAF BRCA2 CDKN2A GATA6 KDM6A KMT2C KRAS MAP2K4 PBRM1 PIK3CA RBM10 RNF43 ROBO2 SLIT2 SMAD4 SMARCA4 TGFBR2 TP53
